Gene lists read by software from the paper's tables and supplementary files (Rummagene). Names were converted to human gene symbols, whatever the organism studied; row order is not kept.

Genes (6): C5, C4A, C2, C3, C7, C6
Column: TOBEJ-9-271.nxml--A
Caption: **6**  Normalized judgment matrixC1C2C3C4C5C6C7

Paper: PMC4772758
